Paper: PMC7408773
Gene lists read by software from the paper's tables and supplementary files (Rummagene). Names were converted to human gene symbols, whatever the organism studied; row order is not kept.

Column: cancers-12-01799.nxml--Pathogenicity_Assessment_of_MMR_VUS
Caption: well as variants in newly emerging cancer predisposing genes such as MSH3 and FAN1 (**Table 4**)  Variants identified in non LS-associated genes and predicted pathogenic by in silico predictors. See Table S5 and S6 for futher details. Abbreviations: NP: not performed; NA: not available; DSS=Consensus Donor Splice Site; ASS=Consensus Aceptor Splice Site; D = Damaging; PrD = Probably Damaging; PsD = Possibly Damaging; T = Tolerated. Gain or Loss of Splice sites are considered when 4 of the 5 predictors are in agreement of their calculation. Inconclusive interpretation is given when 3 of the 5 predictors predicted changes. Less than 3 similar predictions are considered as no changes. (^) Up to date only EPCAM 3′UTR deletions has been associated with CRC predisposition, whereas point mutations cause an autosomal recessive congenital diarrhoea (OMIM:613217) unrelated to CRCProtein FunctioncDNA ChangeEPCAM (^)POLD1APCFAN1PMS1EXO1MSH3MUTYHBUB1
Genes (8): APC BUB1 EXO1 FAN1 MSH3 MUTYH PMS1 POLD1
